Paper: PMC3317954
Gene lists read by software from the paper's tables and supplementary files (Rummagene). Names were converted to human gene symbols, whatever the organism studied; row order is not kept.

Column: pone.0034237.s009.docx-0-Gene
Caption: Abundance of specific cytoskeletal proteins differed in all four patients (Supplementary **Table S5**)  Expression of Cytoskeleton Proteins.(DOCX)  Click here for additional data file
Genes (14): ACTR1A, ACTB, ACTBL2, GDI2, TUBB4B, CAPZB, RHOA, LCP1, TUBA4A, TUBA1B, TUBB6, CRLF3, GDI1, TUBB

Column: pone.0034237.s007.docx-0-Gene
Caption: have not been previously identified in RBC proteome databases [13], [14], [15] (listed in **Table S3**)  Proteins not listed in Red Blood Cell protein databases.(DOCX)  Click here for additional data file
Genes (11): LETM1, TUBB, TET1, PGAM1, GSTM3, HDHD2, HARS1, NAXE, TUBB6, TUBB3, RHOC

Column: pone.0034237.s012.docx-0-Gene
Caption: identified, showing that our peptide identification was reliable and reproducible (Figure S2 and corresponding **Tables S8**)  Complete list of all spots picked and proteins identified in HA09.(DOCX)  Click here for additional data file
Genes (40): GCLC, GLRX3, ACTR1A, PRDX1, GMPR, HSPA1L, DARS1, ALB, PA2G4, GDI2, LETM1, TXNRD1, GCLM, HSP90AB1, HSPA8, CCT3, G6PD, PNP, PPME1, CCT6A, CCT5, CAP1, HSP90AA1, PSMC2, PSMB7, CAPZB, PSMA7, PSMD8, PITHD1, PSMC6, OXSR1, BLMH, PSMA1, EEF1G, FBXO7, PSMC5, CCT7, ALDH1A1, HSPA1B, CCT8

Column: pone.0034237.s008.docx-0-Gene
Caption: in protein degradation. Proteins showing lower expression in individual patients are listed in Supplementary **Table S4**  A: Differentially expressed spots with expression level in Patient sample higher compared to controls. B: Differentially expressed spots with expression level in Patient sample lower compared to controls.(DOCX)  Click here for additional data file
Genes (38): TCP1, PNP, TXNL1, RRM1, CCT4, PITHD1, XPO7, FBXO7, HSPA1B, HSPA1L, TUBB, EIF2S1, ACTR1A, AHSA1, WARS1, RPSA, G6PD, KPNB1, ACTB, EEF2, PSMC5, TUBA4A, TUBB6, CCT2, COL3A1, CCT7, ATG3, GFUS, BTF3L4, HSP90AB1, TUBA1B, GCLC, CCT3, HSPA8, UROD, GLRX3, GET3, HSP90AA1

Column: pone.0034237.s008.docx-1-Gene_1
Genes (52): CCT7, PSMA2, G6PD, CCT3, PSMD12, PSMB3, PSMB1, GMPR, CCT5, CUL5, GCLC, PSMA1, LCP1, NAXE, SOD1, QDPR, ALAD, PURA, RHOA, TSN, PPME1, CCT4, PSMD9, PITHD1, USP14, NME2, PSME2, PGAM1, CCT6A, PSME1, PNP, CUL4A, FH, CAPZB, PSMC6, CCT2, CAP1, PSMC5, GDI2, PSMA7, RAB10, CLIC1, PIP4K2A, GDI1, CZIB, PSMD7, PSMA4, PSMB7, CCT8, PSMB4, GLRX3, PSMB5

Column: pone.0034237.s011.docx-0-Gene
Caption: as well as reduced expression of additional proteins involved in protein degradation (Figure 7, **Table S7**)  Expression of proteins involved in Protein Degradation/Proteasome/Ubiquitin pathway.(DOCX)  Click here for additional data file
Genes (21): PSMB4, TXNL1, PSME1, PSMB3, CUL5, PSMD12, PSMB5, PSMC5, PSMA2, CUL4A, PSMB1, PSMD7, PSMD9, PSME2, PSMA4, PSMA7, PSMC6, PSMB7, PSMA1, PITHD1, USP14

Column: pone.0034237.s010.docx-0-Gene
Caption: Chaperones were also differentially expressed in all patients (**Table S6**)  Expression levels of Chaperones.(DOCX)  Click here for additional data file
Genes (13): TCP1, HSPA8, HSP90AB1, CCT4, CCT5, AHSA1, CCT8, HSP90AA1, CCT2, CCT6A, CCT3, HSPA1B, CCT7

Column: pone.0034237.s006.docx-0-Gene
Caption: were identified (several proteins being repeatedly identified) when pooling data from all four experiments (**Table S2**)  Complete list of all Proteins identified.(DOCX)  Click here for additional data file
Genes (116): IDE, HSP90AA1, PAFAH1B1, DCAF11, CAPZB, PSMB1, PSME1, CA1, HSPA8, TCP1, HPRT1, HDHD2, TUBB6, LETM1, CCT8, SCFD1, ALB, SUGT1, G6PD, PNP, BLMH, RPSA, CUL4A, USP14, PSMD12, PSME2, PSMA6, HSP90AB1, RAD23A, PITHD1, XPO7, GCLM, PSMA3, HSPA1L, PSMD7, GPS1, NAXE, CCT5, YWHAZ, CASP8, GLRX3, PSMA1, WDR77, PSMA7, PSMA2, ATIC, AP2M1, ST13, FH, ATP6V1E1, PSMD9, RHOA, EEF2, TUBB3, RRM1, CAPN1, ASPSCR1, TUBB2B, PPME1, GSTM3, EIF2S3, DARS1, CTPS1, PSMD8, TARS1, PSMC5, GMPR, ADSL, TET1, PSMB7, GDI2, CCT2, ARHGAP1, PAFAH1B2, COASY, TXNRD1, PSMD14, SOD1, HSPA1B, PSMC2, CRLF3, NAPRT, RUVBL2, CAP1, TUBB, BAG1, TUBB4B, ACTBL2, PGAM1, ALAD, CCT3, SMS, OXSR1, FBXO7, PSMC6, NSF, CCT7, ACTR1A, FDPS, PSMG1, GCLC, CSNK2A1, HARS1, EEF1G, CCT6A, UROD, PDE12, BTF3L4, PA2G4, CLIC1, PSMA4, RHOC, EIF5, ALDH1A1, CUL5, CCT4
